Paper: PMC10699509 (part 1 of 2)
Source: Rummagene, which extracts columns of genes from supplementary tables. Genes are given as human symbols even where the study used another organism, and not in the table's order.

Column: res-133-1022-s002.xlsx-GSEA_OUTPUT_FIG_2A-Unnamed_30
Genes (1124): RUNDC3B, DENND2A, SHB, EPS8, LFNG, ADAMTS4, MST1R, PDPN, ST3GAL6, WNT11, EFNB1, CD2AP, PMAIP1, TAMALIN, SDC4, SLC29A1, EPB41L2, EHD4, ACADVL, GPR88, PPP1R3B, SEMA3E, COL15A1, VEGFD, ASAP1, TIMP2, VEGFC, PPP1R37, RETREG1, PLEKHA7, CALCRL, DYRK3, CHP1, FGF2, CTDSPL, FNDC4, RIPOR2, PDE4B, AZIN1, MYO1E, TNFRSF10D, SHTN1, SAMHD1, PPFIBP2, PGF, IFFO2, TSC22D2, PDZRN3, FAM13C, GALNT18, ARAP2, PTPRQ, MYO18A, IRS2, VDR, SMAP2, SAP30, KLC1, NETO2, CADM1, TNS1, NUP153, LMO4, TMSB4Y, AP3M2, COL8A1, MEGF6, AFAP1L2, MOSPD2, SLC44A1, THSD4, IRF2, TSPAN15, ZNF185, SLC4A4, SORD, KLF13, KLHL30, ERC1, VPS26A, SCD, FHL3, CERT1, TRO, USP6NL, SNX24, RNF39, PDGFB, CREB3, RIPOR1, LRRFIP1, FOXC1, PRKAR1A, CREB3L1, TGM2, PDE4A, GULP1, CD34, TBC1D15, FZD5, CSF1, ALDH1A1, GRAMD1A, DYNC1I2, LTBP1, EMC10, IRX5, SORBS1, SYDE2, HLA-E, HSPBAP1, TEC, KCNH7, ANAPC1, N4BP2, SEMA3D, ADRA1B, BMP2K, AACS, PRKD1, ZBTB47, TBC1D2B, MAPRE2, PSEN2, NAA50, SLF2, ADAMTS2, IDH2, TBL1X, ITPR1, BDNF, NHP2, FBXL7, COL8A2, PTPN13, PSRC1, SVEP1, HEG1, S1PR2, NRG2, PLD1, CDIPT, TBL1XR1, PCSK6, ME2, RASL11A, FAM110C, RAP1GAP2, DIPK2A, BTG3, RCAN1, ARHGAP18, GAS6, ZNF738, COA7, NRARP, SNAI2, MRPL1, AQP5, TRIB2, EPHB2, VNN1, F2RL1, FAM53A, TRIM37, KLHL22, JUND, KRT14, TANC2, ZNF724, FMR1, LRP2, REV1, POPDC3, ATOSB, SLC37A1, BAHCC1, RNF8, IL18, AOX1, TSPAN8, U2AF1, TNFRSF10C, ABCD1, PRKG1, PPP1R16B, AIG1, RNF213, CEMIP, HOOK1, ARMCX4, PALM2AKAP2, ZNF85, RASA3, CEP162, SPIRE1, POPDC1, SMARCA2, MANSC1, SLCO2A1, TFCP2L1, COBLL1, ARHGAP5, PLAGL1, BEND3, UQCRH, IGSF9, KCNH2, TNS3, GLIS2, SSH3, MYZAP, PPP1CC, CD200, REM1, SLC4A10, ZDHHC20, CRYBG1, BAIAP2L1, LPCAT3, ADAMTS9, TRIM3, KLF3, VXN, RPS28, CRIM1, PPWD1, AMPD2, PTPRZ1, EPB41L4B, SEMA4D, DAPK2, CYGB, TEAD2, SNX2, ZNF700, RBM41, NMNAT2, DDHD2, PDE4DIP, ATXN1, MDM2, MAFK, ZFPL1, AFAP1, P4HA3, EPHA1, ARHGAP42, CACNB2, HSF2, ARPC1B, FGF5, ELOVL6, MARCKS, ZNF678, EHD2, PCDHGC5, SOCS6, TGFBR2, SPEG, SIX4, TP53BP2, AKAP12, MMRN1, ISG20, TIAM1, RADIL, DSEL, RUNX2, ADD3, CUBN, DLC1, PCK2, DDIT4, COL4A4, ANKRD28, ALDH1A3, PALM3, SULF1, ZEB2, FOSB, ARHGAP44, LMLN, MLLT11, RNPEPL1, B4GALT4, SH3TC2, ZNF681, NT5C3A, CORO2B, CDH1, ISYNA1, ALDH3B1, KCTD1, BBC3, ADCY1, TENT5C, LIFR, CDC42SE2, AEBP2, PCOLCE2, SERPINA3, IKZF5, MTMR10, AK1, RGMB, BCAR1, TBC1D10B, FAM43A, MOCS1, CITED2, TLCD5, NES, DUSP4, FBLN2, NHERF1, CYSTM1, LRRC4, APBB2, RAB11FIP2, EMX2, CCND2, TMTC2, INHBB, LSP1, STARD4, IGF2R, WNT4, AMOTL1, GCNT2, SHANK3, COL6A1, CH25H, MMP23B, MCRS1, EYA1, SLC37A4, CXXC4, PHLDA3, CERS6, LDHB, CLDN15, FGF10, IL1RAP, BOLA1, PLS3, PTPN4, MMP15, SYNC, RAET1E, PAPPA, ALS2, CAMK2G, EXT1, JUNB, SH3PXD2B, CCDC24, SMIM3, OSGIN2, AJUBA, DCBLD2, PEA15, DAB2, RAB11A, PRAG1, HECW1, ARSA, FN1, VAMP2, C1orf115, FMNL1, CRTC3, SESN2, JAK1, JUN, AGGF1, TGFB1, KRT7, POR, KCTD11, HEY1, IL17RC, L1CAM, GATA3, B4GALNT1, FRAS1, FMN1, MOB3B, AK5, GPM6A, COL6A2, TMEFF2, HM13, SH2D4A, CDC42EP3, TPRG1L, MAP2K2, HDGFL3, MMP17, ARL5B, MGLL, DISP1, TNS2, ATP11A, ZNF682, SMIM19, RO60, CDKL5, PKP1, B3GNT7, CYLD, PPP1R12A, ERFE, EMILIN2, EML1, MSMO1, NRK, PIK3R1, COL5A3, MNDA, STAMBPL1, LIPT1, PELO, TIAM2, RPL37A, IL22RA1, GATM, RPIA, BAZ2A, DOCK11, FLRT2, SLC16A1, KDM3B, BHLHE41, ATP8A1, SH3BP5, RASSF4, IGF1, YPEL5, UNC45B, DIAPH3, DOCK8, ITGB5, ERVW-1, GNL2, LOX, NCOR2, C1orf21, NR2F2, SMDT1, EPB41L1, DOCK5, LOC102724594, LIMA1, FGFR1, PRKCI, SNPH, CYSLTR1, LXN, PCDH18, STOM, SLC12A7, GCSH, MERTK, ITGA3, SERPINB6, PITPNM1, ITGA1, BST1, GMFB, REP15, GNG12, ACAA2, INAVA, BMPR1A, NINJ1, PTPRN, ADGRA2, SMTNL2, INTS15, SFRP4, CDKN1A, MAOA, ANXA1, TRPM6, HES1, VILL, LRP8, TMEM64, CNOT3, CLK3, AP1S3, MAST4, TNRC18, C1orf198, KLHL5, GCNT1, SLAIN1, EFR3A, ADCY7, DIXDC1, VAV2, CYRIA, AGMAT, OLR1, MED13, IFI35, PLEKHO2, GASK1B, HEY2, ENTPD4, GSDMD, RHBDF2, BAG4, SLC30A1, SEC16B, TCIRG1, SYBU, ANLN, ANK1, TPBGL, B4GALT5, PNRC1, DHX33, NOG, KCTD9, PRMT2IP, WNT16, ELAPOR2, IDI1, TNXB, CTSC, KANK4, CCN4, PDCD5, SGK3, MYO7A, IL33, AGAP1, LIMK2, ZDHHC2, NT5E, TGFB2, ECHDC2, PARP3, PHKG1, ADGRE5, KLF16, PTPN14, CD248, THY1, LRRC61, SEMA3A, CLMN, NFIB, DPYSL3, NOTCH1, PPM1L, AOPEP, ARL4D, CAPN2, S100A3, ARRB1, CIAO3, PLSCR1, ANKRD1, MUC16, GDF6, LPP, ARHGAP22, PLXND1, RAB24, MTCL1, CD55, ABHD4, TICAM1, ADGRG6, ADAM12, MAP1B, KLF9, IGF2, FLI1, NPY1R, DPP4, TIMP3, COL4A3, SPTBN1, DAXX, AGTPBP1, EGF, CYP39A1, SERINC5, NID1, F2R, DYRK2, CYP1B1, SEMA3C, LPGAT1, DUSP6, BEX4, GPC4, TEAD4, RTKN, MINDY3, UNC93B1, COL18A1, DGLUCY, PCDH7, SORT1, CHL1, BHLHE40, KCNK5, GABRA4, TDRP, PIK3CB, SHROOM2, ANTXR1, PEG3, SREBF1, ANXA8L1, TPBG, JADE1, TRAF4, TUFT1, EIF5A2, BID, BDP1, LIMCH1, BNC1, TMCC2, HAUS5, ABHD17C, BCORL1, HS6ST1, SRGAP1, CAV1, IL18RAP, NCEH1, PIAS3, SMTN, MYCL, SHISA5, PDE3A, SYNPO, SH3TC1, PDZD2, KSR1, CPNE8, TFDP2, RSPO1, ACAN, SLC35B4, LHFPL2, RAB43, PCGF5, EFEMP1, CDC42EP4, POMGNT1, ANGPTL7, PLEKHG5, COL1A1, GSAP, CAV2, CTNNAL1, PIDD1, COL5A1, CHMP4C, MAB21L2, OSGIN1, ZSWIM6, SPRED1, CKB, PREX2, KIF26B, GNAI1, NELL2, TJP2, CAPG, RALGAPA2, ATP5MF, MYRF, LMNB1, PPIP5K2, MGARP, HID1, ARL5A, NRBP2, MPP2, CD109, MMD, KRT8, ZBTB41, RPL28, KIFC3, CAVIN1, L3MBTL3, LNPEP, KIF2A, STXBP6, SSX2IP, TNFRSF10B, TWIST1, ITPRID2, LOC102724428, CLIC1, NDRG1, TNFAIP2, LDLR, LRGUK, PCSK5, DEK, GFPT2, TGFB3, IRS1, CD44, EZR, CCNYL1, KLF4, FBXL19, JAG1, BMP6, NPNT, ADCK2, L2HGDH, ANXA8, KANSL1L, PLEKHA6, ZNF462, GLS2, TKT, SLC2A1, ADAM9, FGD3, ZNF469, TAP2, RAB40B, TMEM63B, NSMAF, TMEM120A, SMYD3, PPEF1, MFSD2A, PPP1R3D, DUSP14, COPZ2, BRWD3, H2AJ, DSG2, RTN1, EVC2, KDELR3, ZNF598, KIF18A, SLITRK4, ADAMTSL4, ECI2, ZNF121, CDR2L, DLG4, C1QTNF5, TSHZ1, CSGALNACT1, MICAL1, AFDN, PSD, SFMBT1, UNC13D, SERPINB9, NOL10, DTNBP1, RHOC, NDUFAF8, EYA4, AGPAT4, STMN1, NUPR1, EID1, FADS3, SAV1, SGMS2, MIF, GJA1, TASP1, CCDC86, PLOD2, LONRF1, GPRC5B, VAMP1, MAP2, LRRC75B, MAD2L2, CELF2, EPDR1, TOR1AIP1, TENT5A, SCRN1, CFTR, PALD1, GMPR, ENPP4, RUNX1T1, TP53INP1, DENND5B, VAV3, PRR5, ARAP1, SLC19A2, NFKBIL1, S100A16, MACF1, IFNGR2, VMP1, ENC1, MCAM, GCOM1, RHOJ, COX8A, MOSPD1, HES6, SLC16A3, CAMK4, MTSS1, CCDC136, NPPB, FAM199X, LIMD2, PWWP3B, LOXL3, ARL17B, MMP2, NUS1, BTBD3, NET1, FBLN5, HCFC1R1, REPS1, SERTAD4, SYNM, SETBP1, OGFRL1, RSBN1, EHD1, DAGLA, ADGRD1, MBP, ARHGAP31, ARHGAP28, NTN4, KCNQ5, GRB10, RNF112, CDK5RAP3, CDC42BPA, SEMA6D, CPD, HMG20B, CREB3L2, KCNAB1, PABPC4L, PPP1R9B, GATA6, TDRKH, ITPR2, TAB2, DHCR24, ETFBKMT, PPP1R2, PLEKHG2, TMEM51, SLC40A1, GLRB, CPT1C, FRMD4B, FHIP1A, WNT2, TRIM47, TSPAN5, SMPD3, UBE2N, LTV1, LOXL1, LRRC1, CMTM8, UNC5B, SH3RF2, PREB, GPBAR1, PIEZO2, AVPR1A, PPP1R14C, ACKR3, UBE2Q1, CD63, LPL, MECOM, ITGA7, FAM184A, FXN, PLXNB1, SQSTM1, CCDC50, NAXD, ATP2B4, GM2A, PDE3B, HAS2, S100A11, RHOU, UPK1B, CNNM4, PXYLP1, WNT9A, CAVIN2, ANKRD50, CXXC5, SEPTIN9, MYL9, SLC71A2, KLHL18, SAMD5, MAN1A1, KLHL25, OSBPL9, VLDLR, EDA2R, CYP2S1, ROMO1, KIF13A, ESF1, RAPGEFL1, TLE2, GALNT2, LATS2, SPOCK2, TMEM37, ARL17A, FOLR1, ZBTB44, ABCA1, RALGPS2, SPRY2, GPR176, ACSL4, PURB, GDAP2, TTC7B, MMP14, LTBR, DMXL2, VAT1L, RPL35, LRATD1, ABCC1, PML, ST3GAL1, STK24, BMPER, USP31, PARD6B, RARA, SHFL, STX7, PLXNA2, NYNRIN, ENTREP1, PPP2R5B, GRK5, BAIAP2, TRIB1, SDC1, AGPS, KIAA0232, TAF10, VEZF1, CALHM5, SATB1, EPB41L4A, ARNT2, RNF169, CLCF1, WWC2, TRIM16, MYO1C, ZNF736, RUNX1, ERCC1, SYNJ1, INPP5K, UCP2, PAPPA2, PLK2, NHERF2, UGDH, UCK2, LRIG1, ZNF727, FBXL4, TMEM119, VCAN, NBEA, ELN, CCDC88C, SMIM1, EXOC5, GAMT, CCSER1, HOXD8, CCND1, ZNF532, SPNS2, SEPTIN8, TCIM, PCDHGC3, C16orf89, INKA2, KIF21B, POLD4, YPEL2, ADIPOR2, BLVRB, SOX6, SP1, VPS13D, PAWR, SUSD6, ITGB8, PHLDB2, RBPJ, GAB1, EPHX1, GPC3, LYN, EXOC6B, VIM, TNK2, PTX3, DOK1, NIBAN2, CA13, NECTIN4, JAZF1, AUP1, SIK1, ERO1A, CASP8, THBD, WNT5A, RPS6KA5, RPL27, CNEP1R1, NRP1, SMURF1, FZD4, RIMS3, EFNA5, PTMS, SMAD3, UQCRHL, SLIT3, TINAGL1, MISP3, ALDH1A2, TEK, VGLL3, GYPC, ZNF697, FZD8, SELENOW, SMC6, NECTIN1, MAP3K9, TMEM158, MYBL1, ARL4A, NAMPT, CST3, DUSP5, ACSF2, MSX1, TCF21, EDN1, RPS7, PIK3R2, FGFR2, CA5B, SLIT2, MNMIP1, TLK1, ATP5F1E, TNFSF11, KLHL2, PLEKHH3, CCN2, NCKAP5L, SLC1A3, DENND4A, FAM3C, SPRY1, RBM28, C2CD5, IGSF8, ULK1, ARHGEF2, ARF6, PAG1, TAP1, FST, PDE5A, MEDAG, KIAA1217, BMP1, PCDH19, KREMEN1, MTMR12, WNT2B, SFT2D2, SNAI1, KRT18, CCDC141, BLOC1S2, EEIG2, GBE1, PRKCE, NT5C2

Column: res-133-1022-s002.xlsx-DEGs_C1_C2_IN_VIVO_FIG_2B-Unnamed_1
Genes (306): STOM, AMOTL1, TNFRSF10B, INHBB, ARSA, EXT1, TAMALIN, PLOD2, CD63, DENND5B, HEY2, LONRF1, ANTXR1, TPBG, PSRC1, NTN4, MCAM, JUN, ULK1, CD44, TLCD5, GAMT, PLD1, TGFB1, ENTPD4, FN1, PIAS3, SHFL, PDE4B, MYO7A, MMP14, VAV3, PIEZO2, LRGUK, MSX1, VILL, HECW1, SELENOW, GPC4, MECOM, VLDLR, DIXDC1, SHISA5, DDIT4, TLE2, HAUS5, RPS28, ATOSB, LIMA1, SULF1, MICAL1, EPB41L2, PLEKHG2, PXYLP1, AMPD2, BMP1, KDELR3, ATP2B4, TUFT1, H2AJ, ARHGEF2, TNFAIP2, CD248, RCAN1, HES1, CDK5RAP3, LRIG1, BCORL1, TNFRSF10D, FADS3, CCDC24, SERINC5, SMDT1, RSPO1, CUBN, NIBAN2, NUPR1, NHP2, JADE1, FAM13C, MOB3B, EPDR1, MLLT11, ITPRID2, REM1, TGFB3, ECHDC2, TRIM47, ADGRE5, RPL35, PTPN14, F2R, ENTREP1, CNNM4, B4GALT5, FGFR1, SQSTM1, PCDHGC5, SMAD3, CYP39A1, BTG3, BAIAP2, RIPOR1, PRKCE, CLIC1, TMCC2, AKAP12, UNC93B1, ANXA8, GRAMD1A, TIMP3, PDE3A, SIK1, MAFK, FAM53A, RNF8, KLF9, KSR1, HLA-E, JAG1, CCDC136, LIFR, TICAM1, ITPR2, SREBF1, HES6, ARRB1, HMG20B, PRMT2IP, LOC102724428, HM13, PPP1R9B, CXXC4, MMP15, PELO, MMP23B, AFAP1L2, LIMK2, SLIT2, TCIRG1, LDHB, NRBP2, DISP1, GATA3, THBD, AGPAT4, PGF, LOXL1, RPL28, DLG4, PCK2, FBLN2, GALNT2, RADIL, CPT1C, CDKN1A, ZBTB47, SCD, CORO2B, SAV1, FGFR2, VPS13D, EPHX1, RHOU, KLHL25, TKT, RHBDF2, IGSF8, IL1RAP, SSH3, EDA2R, EVC2, ANXA8L1, EFNB1, TRIM3, ERVW-1, LOXL3, MPP2, ARHGAP44, RTKN, HAS2, CAPG, ABCC1, EMC10, HID1, CDC42EP4, MIF, L3MBTL3, SLC12A7, ARMCX4, IRS2, BMP6, TNFRSF10C, KLHL22, COL6A1, SYNM, ACSF2, REPS1, NAXD, SDC1, PDE4A, BHLHE40, TRAF4, CCN2, RHOJ, UNC5B, NOTCH1, BCAR1, CRTC3, MAST4, COL6A2, PNRC1, TRO, SERPINB9, JUNB, PDE3B, SEMA6D, VCAN, COL5A1, LRRC61, TMEM120A, ROMO1, HEG1, NID1, ITGA1, AOX1, PLXNB1, ADAMTS4, ACKR3, CLK3, LTBP1, ALDH1A2, SMTNL2, MMP2, LTBR, ACADVL, SPRY1, RHOC, GAB1, IGF2R, COL18A1, PRAG1, TMEFF2, CKB, SPEG, TEAD2, PLEKHH3, PCOLCE2, RARA, POMGNT1, DAGLA, U2AF1, VIM, WNT4, PCDHGC3, WNT11, PREB, NSMAF, LYN, LDLR, CALCRL, AIG1, ADAMTSL4, KCTD11, NFKBIL1, ALDH3B1, AK1, NHERF2, TNS2, TANC2, KREMEN1, NYNRIN, PTMS, PPFIBP2, FOXC1, CCND2, CCDC141, CNOT3, ADGRA2, CA5B, JUND, ENC1, B4GALNT1, PIDD1, POR, PDZRN3, ELN, CD109, LRP8, AUP1, SESN2, VAMP2, EXOC6B, SMURF1, TGFB2, SEPTIN8, SLC19A2, BLVRB, PLXND1, MNMIP1, VMP1, BMPER, SMIM3, KCTD1, SRGAP1, RPL37A

Column: res-133-1022-s002.xlsx-DEGs_C1_C2_IN_VIVO_FIG_2B-Unnamed_2
Genes (302): KCTD1, CCN2, ATP2B4, KDELR3, MAST4, BAIAP2, MCAM, B4GALNT1, PCOLCE2, ANXA8L1, CORO2B, NSMAF, KSR1, CD109, SAV1, ACKR3, TIMP3, AGPAT4, TPBG, PLXND1, TNFRSF10B, RPL35, RCAN1, NRBP2, RPL28, ENTPD4, MMP14, PPFIBP2, RHBDF2, DLG4, LONRF1, STOM, FGFR1, SLC19A2, BTG3, HM13, FN1, IL1RAP, COL6A2, NUPR1, ACADVL, ROMO1, CDKN1A, SMTNL2, EPB41L2, WNT11, SCD, NHERF2, VIM, LYN, ARSA, GAMT, AFAP1L2, HES1, TAMALIN, HAS2, MOB3B, RHOJ, JUND, NHP2, TNFRSF10D, PIAS3, IGF2R, CUBN, CLK3, MPP2, FAM13C, RIPOR1, TGFB2, PLXNB1, EFNB1, PIEZO2, RADIL, LIMA1, TCIRG1, ANTXR1, EPDR1, FGFR2, AUP1, SREBF1, MICAL1, SESN2, PDZRN3, CXXC4, ARHGEF2, HEG1, RPL37A, SQSTM1, EPHX1, PXYLP1, PPP1R9B, NID1, U2AF1, ENTREP1, INHBB, CD248, PGF, EMC10, CALCRL, SYNM, TRAF4, F2R, CNNM4, HID1, MLLT11, ZBTB47, PREB, JUNB, TANC2, CKB, HES6, SEMA6D, VMP1, LRGUK, WNT4, NTN4, POMGNT1, GALNT2, VLDLR, PDE4B, DISP1, TNFAIP2, HAUS5, IGSF8, LOXL1, ALDH1A2, B4GALT5, NAXD, PDE3A, VAV3, TNS2, COL18A1, LDLR, ADGRA2, MECOM, EVC2, RHOC, GPC4, AIG1, BMPER, FADS3, TMEFF2, TRIM47, HMG20B, MSX1, TGFB3, LRRC61, SERINC5, CCDC136, ITGA1, ITPRID2, NYNRIN, BLVRB, ARRB1, KLHL25, VAMP2, PCDHGC5, TICAM1, BMP1, JADE1, NOTCH1, KLHL22, NFKBIL1, SMDT1, JUN, BMP6, SELENOW, MNMIP1, TUFT1, CD63, KREMEN1, DIXDC1, REPS1, PCDHGC3, BCORL1, CYP39A1, ADAMTSL4, SULF1, RHOU, CDK5RAP3, SIK1, EXT1, NIBAN2, CRTC3, MMP23B, VILL, SMAD3, TEAD2, FAM53A, UNC5B, ATOSB, RTKN, GATA3, MMP15, CCDC24, PRKCE, CPT1C, ITPR2, IRS2, PNRC1, KLF9, FOXC1, LIMK2, BHLHE40, CLIC1, FBLN2, VCAN, PSRC1, RPS28, PDE3B, SDC1, SMIM3, CD44, PTPN14, LRP8, AOX1, LIFR, CA5B, HLA-E, TGFB1, PCK2, DENND5B, ANXA8, SHISA5, TRO, SSH3, RNF8, TNFRSF10C, CAPG, PIDD1, ENC1, MIF, DDIT4, BCAR1, L3MBTL3, PRMT2IP, TRIM3, ABCC1, VPS13D, COL6A1, MAFK, GAB1, ELN, HECW1, SERPINB9, SHFL, LRIG1, TMCC2, TLCD5, LTBP1, EDA2R, ERVW-1, H2AJ, ARMCX4, ARHGAP44, DAGLA, GRAMD1A, CCND2, HEY2, AMPD2, SPRY1, AKAP12, SPEG, THBD, ECHDC2, LDHB, SLIT2, ACSF2, TLE2, PLEKHG2, REM1, CCDC141, LTBR, CDC42EP4, COL5A1, TKT, PTMS, MYO7A, CNOT3, RARA, PLD1, EXOC6B, JAG1, ALDH3B1, RSPO1, POR, PLOD2, ADAMTS4, PELO, PLEKHH3, UNC93B1, ULK1, PDE4A, AK1, SMURF1, AMOTL1, SRGAP1, TMEM120A, SLC12A7, MMP2, KCTD11, LOXL3

Column: res-133-1022-s004.xlsx-ENH-GENE_IN_VIVO_FIG_5E-Unnamed_18
Genes (84): MECOM, CCN2, KLHL25, INHBB, VPS13D, JUN, CD109, FAM13C, ADAMTSL4, LONRF1, PDE3B, COL6A2, LIMK2, TNFRSF10D, KSR1, RHOU, TNFRSF10B, CNNM4, REPS1, VLDLR, NOTCH1, PELO, COL6A1, REM1, FADS3, VAV3, HES1, COL18A1, ATP2B4, PDZRN3, ENTREP1, LDLR, NIBAN2, BHLHE40, ELN, RARA, FN1, PRAG1, NHERF2, ACSF2, PIEZO2, CORO2B, PLOD2, TIMP3, AFAP1L2, F2R, EXT1, ARRB1, HES6, TNFRSF10C, SIK1, VCAN, PXYLP1, JAG1, CXXC4, TLCD5, EVC2, LRIG1, TLE2, TGFB2, IRS2, CCND2, FGFR2, PTPN14, TMCC2, B4GALT5, MOB3B, PREB, HAS2, EPB41L2, AKAP12, SEMA6D, SMAD3, PIDD1, AMOTL1, LTBR, HEY2, IL1RAP, GAB1, JUNB, PDE3A, UNC5B, LYN, SREBF1

Column: res-133-1022-s004.xlsx-ENH-GENE_IN_VIVO_FIG_5E-Unnamed_19
Genes (83): INHBB, AKAP12, FADS3, PDE3A, F2R, TIMP3, ATP2B4, RARA, VLDLR, NHERF2, TLE2, REPS1, PXYLP1, HES6, FGFR2, CORO2B, TNFRSF10D, CCN2, IRS2, LDLR, CD109, SMAD3, LONRF1, PDZRN3, MECOM, AFAP1L2, PELO, TMCC2, LIMK2, JAG1, AMOTL1, FAM13C, SIK1, JUN, BHLHE40, COL6A2, EVC2, REM1, PTPN14, EPB41L2, LTBR, PLOD2, KLHL25, VPS13D, PDE3B, COL18A1, ENTREP1, COL6A1, HEY2, VCAN, VAV3, ELN, HAS2, ADAMTSL4, PIEZO2, CCND2, JUNB, CNNM4, B4GALT5, NOTCH1, LRIG1, MOB3B, RHOU, PIDD1, LYN, KSR1, FN1, HES1, CXXC4, TNFRSF10B, NIBAN2, GAB1, UNC5B, SREBF1, EXT1, ACSF2, ARRB1, PREB, IL1RAP, SEMA6D, TNFRSF10C, TGFB2, TLCD5

Column: res-133-1022-s005.xlsx-YAPvsWT_FIG_6BC-Unnamed_1
Genes (988): TENT5C, ATP8A1, ZNF462, PLEKHG2, CTNNAL1, RALGPS2, NETO2, ARF6, VLDLR, MTCL1, RSBN1, GALNT18, PHLDB2, ZEB2, RBM28, DLG4, TRIM3, RAPGEFL1, SMTN, RASSF4, TRIM37, MCAM, PPP1R3D, BMP1, TDRKH, ZNF85, PLOD2, PCGF5, TNS2, FZD4, PDCD5, TRIB1, ZNF682, REP15, CORO2B, ENPP4, DUSP6, ARL4A, JADE1, GNAI1, B4GALNT1, ITGA3, AEBP2, MTMR10, PAWR, SELENOW, PRKCI, PDE4B, SDC4, SLAIN1, PLS3, NFKBIL1, CLK3, RTN1, CCNYL1, DDIT4, SORT1, B3GNT7, OSGIN2, GALNT2, MEDAG, TOR1AIP1, COX8A, ANXA1, HDGFL3, TMCC2, NES, MED13, ATP5F1E, LMLN, EPB41L1, CITED2, ADGRG6, EID1, SMAP2, MMP17, HS6ST1, TSHZ1, IFFO2, MYO7A, KLHL5, KLF9, ABCA1, FXN, NCOR2, ADAM12, MSMO1, C2CD5, ALDH1A2, SNAI1, SLC29A1, PPP1CC, LTV1, PITPNM1, TIMP2, GCNT2, SEMA3A, CDK5RAP3, TIMP3, KLHL25, TMTC2, TNS1, GSDMD, TBC1D15, BMPR1A, IFI35, VDR, GNG12, SPRED1, KIFC3, IL33, LFNG, RADIL, ATOSB, SSX2IP, CAMK2G, MGLL, SAMD5, ATP6V0A4, TAB2, RAP1GAP2, LTBR, C8orf44-SGK3, GATA6, ZNF681, EVC2, DYNC1I2, EFNA5, ERFE, ALDH1A3, CYSTM1, CASP8, REPS1, VAV3, AUP1, AFAP1L2, BAHCC1, CALHM5, ASAP1, CCDC86, TMEM51, CYP2S1, AGPAT4, CD109, BEND3, LOC102724594, SMIM19, IL31RA, DAB2, ITPR1, RPS6KA5, BAG4, L3MBTL3, TGM2, ZFPL1, LOX, ZNF678, SERTAD4, ATP11A, SNX2, ZNF700, DUSP5, GAB1, ARSA, PLEKHA7, CRYBG1, EIF5A2, PURB, GCNT1, SPRY1, MIF, RBPJ, EMC10, COL5A1, CNEP1R1, ENTREP1, SLC35B4, STK24, NRK, GLRB, FAM184A, DCBLD2, SMIM3, CCND1, KANSL1L, IGF2, GCSH, CTSC, TP53INP1, CAMK4, PALM2AKAP2, MYZAP, TENT5A, FZD8, PHKG1, CREB3L1, BRWD3, GCOM1, SLC37A4, PALD1, ANKRD1, HCFC1R1, PREB, AOPEP, AGMAT, TMEM158, PARD6B, TAF10, TMEFF2, NYNRIN, SLC2A1, ARL4D, AMPD2, GDF6, BAIAP2, RPL28, SPEG, KLF4, CYLD, SPOCK2, EPHA1, HID1, B4GALT4, JUND, UBE2N, MLLT11, KLF3, TDRP, ST3GAL1, COBLL1, ADAMTS9, PRMT2IP, SPRY2, SIK1, TNK2, IRF2, GAS6, FZD5, NDUFAF8, SNX24, CDC42EP3, TPRG1L, ZNF724, SREBF1, SGK3, RAET1E, RHOC, EDA2R, ARMCX4, NRP1, ABHD17C, PLSCR1, FAM199X, GRK5, DOK1, ITGA1, GAMT, S1PR2, CTDSPL, CCND2, LYN, SETBP1, SHB, PGF, RPL37A, AKAP12, RARA, PRKCE, SYNPO, SLC71A2, HOXD8, PTPN4, CREB3L2, CEMIP, GRB10, C1orf198, MDM2, LMNB1, IDH2, ZNF736, PEA15, PREX2, FMN1, MTMR12, CST3, HM13, NDRG1, EFEMP1, AOX1, PELO, IFNGR2, TNFSF18, C1QTNF5, TSPAN5, CAV1, PPP1R2B, OSGIN1, BDNF, ME2, OSBPL9, CHP1, PDE4DIP, MACF1, ADGRE5, S100A3, SH2D4A, FST, OGFRL1, EXOC6B, RAB11FIP2, COL8A1, COL1A1, EEIG2, PXYLP1, TASP1, GMFB, PHLDA3, VPS26A, BTG3, EDN1, TINAGL1, GULP1, CD2AP, DIXDC1, MAD2L2, USP31, SEMA4D, GRAMD1A, NHERF2, STMN1, CDKN1A, PPP1R16B, KCTD11, TRIB2, GYPC, IDI1, CD55, RPL35, ZNF121, MRPL1, PLXND1, CLMN, CEP162, F2R, INHBB, CCDC50, PRKAR1A, TCIRG1, BMP2K, SNAI2, MMP15, NAXD, CALCRL, RIPOR1, FBXL7, LRRC75B, MYL9, CAVIN2, RTKN, CCN2, FLRT2, SLIT2, TJP2, BCORL1, PTPN13, TKT, ARL17B, BTBD3, CPD, CMTM8, UNC93B1, MOSPD2, SHTN1, ITGB5, ADAMTSL4, TUFT1, CRTC3, FGF5, FMNL1, AK1, UGDH, LOXL1, CPNE8, H2AJ, INTS15, PLEKHH3, MAFK, EPB41L4A, CDIPT, DLC1, CACNB2, LRRFIP1, C1orf115, KIF18A, STAMBPL1, TGFB3, DTNBP1, SERPINB6, PDE5A, ARHGAP44, LDHB, THSD4, FOXC1, PPP1R12A, LPP, LIMD2, MOCS1, MMP14, PIDD1, NHP2, ARHGAP42, UNC13D, RPIA, MYRF, GATA3, TRIM47, KREMEN1, PLEKHA6, SPTBN1, ITPR2, LRP8, MYO1C, PPP2R5B, ABHD4, FAM53A, GDAP2, GNL2, ITGA7, DSEL, CNNM4, PPM1L, THBD, SAP30, IGF2R, ZBTB41, TBC1D2B, SCD, UQCRHL, LPCAT3, ANK1, ARHGAP28, TICAM1, RAB43, SH3TC1, KDELR3, FBXL4, TBL1XR1, HSF2, VGLL3, ITPRID2, SLC40A1, PCDHGC5, BOLA1, SFMBT1, AMOTL1, EXT1, EXOC5, SRGAP1, COL4A4, GM2A, UCK2, SORD, BST1, TNFAIP2, CPT1C, PNRC1, CD44, AGTPBP1, ANAPC1, NOL10, CKB, ZNF697, TAP2, SDC1, PDE3B, PRAG1, CCDC88C, IL18, F2RL1, HAUS5, RNPEPL1, PDE4A, KLC1, ST3GAL6, NHERF1, VEZF1, NMNAT2, HMG20B, STYK1, MTSS1, BHLHE41, MYCL, ARL17A, LIFR, CA5B, PIAS3, EPS8, SPIRE1, VCAN, NECTIN1, DPP4, TAMALIN, NBEA, DYRK3, AGGF1, LIMK2, MICAL1, ELAPOR2, MOSPD1, LTBP1, JAK1, PML, NFIB, POPDC3, ARHGAP5, ADCK2, COL18A1, TGFB1, KRT7, BMP6, SMYD3, SH3PXD2B, AP3M2, AP1S3, RHBDF2, CYRIA, C1orf21, ADGRA2, FGF2, CSGALNACT1, PARP3, ACSF2, DOCK5, PCDH18, SSH3, ACAA2, ATP5MF, LNPEP, PPP1R2, SLC19A2, MNMIP1, SH3TC2, RNF8, SAMHD1, COA7, MEGF6, STX7, ETFBKMT, CDC42SE2, NRG2, ZNF185, HSPBAP1, SLITRK4, PTPN14, NCKAP5L, NID1, TTC7B, LDLR, MAP1B, NUP153, SERINC5, ARHGAP22, INKA2, TPBG, ZDHHC2, MYO1E, JUN, CDKL5, PCDHGC3, SORBS1, LATS2, KIF26B, SYNM, NSMAF, VAT1L, LONRF1, CCDC24, BID, COL8A2, ATXN1, BCAR1, KCNAB1, FBLN5, SLC12A7, IL1RAP, DHX33, FHL3, MYBL1, FRMD4B, UBE2Q1, ZNF469, EFR3A, ANTXR1, SEPTIN8, MMP2, MECOM, P4HA3, PIK3R1, BAZ2A, RBM41, ZNF598, CLCF1, CERS6, RAB24, RUNDC3B, FOSB, FADS3, SEMA6D, PLEKHG5, DUSP14, KIAA1217, PPWD1, IRS2, NT5C2, SMARCA2, FAM43A, HCN2, ECHDC2, ARHGAP18, NUS1, TBL1X, DAPK2, FLI1, CDR2L, PLK2, ALDH3B1, TSPAN8, SULF1, AJUBA, RPS28, KLHL2, CRIM1, TNFRSF10D, KDM3B, DGLUCY, SFT2D2, NT5C3A, ACSL4, DAGLA, AGAP1, ZNF532, DENND5B, ZNF738, KLHL18, DOCK8, DAXX, LIMCH1, USP6NL, PRKD1, YPEL5, SCRN1, VPS13D, TSPAN15, PSRC1, KRT18, CAPN2, ADCY1, SLF2, VIM, HLA-E, POPDC1, SMC6, JAZF1, EPHB2, RNF213, RHOJ, MAP2, WNT2B, POLD4, FNDC4, SPNS2, LIPT1, AACS, RGMB, HEG1, LOC102724428, ALS2, TEK, SLC16A1, PDE3A, GLIS2, SEPTIN9, FRAS1, TAP1, ELOVL6, FAM3C, HES6, ARL5A, COL6A2, REV1, CLIC1, KIF13A, ADAMTS4, ZBTB47, PTX3, EML1, ADCY7, CREB3, AK5, SLC44A1, ANKRD28, TGFB2, NRBP2, SLC16A3, ANLN, KSR1, CIAO3, SHFL, ULK1, TEAD4, RCAN1, ADD3, RHOU, ZNF695, PCDH7, VAV2, ATP2B4, MGARP, IL17RC, PCK2, SHANK3, FN1, ROMO1, LIMA1, DIAPH3, NRARP, RAB40B, ENTPD4, BHLHE40, AFDN, MAPRE2, MST1R, FBLN2, GMPR, SYNJ1, B4GALT5, FHIP1A, SQSTM1, MARCKS, CD34, CCDC136, MAOA, MMD, SNPH, KLHL22, MMP23B, SLC30A1, MAN1A1, INPP5K, SYBU, CSF1, CD63, MAST4, NR2F2, AFAP1, RASA3, PPP1R9B, ARHGEF2, NAA50, KCTD9, CELF2, ISYNA1, SYDE2, PPP1R37, MFSD2A, PIK3R2, ARAP2, JAG1, LMO4, ISG20, TBC1D10B, ARL5B, UQCRH, CNOT3, ARRB1, EHD4, PTMS, GFPT2, NET1, NAMPT, LXN, L2HGDH, SLCO2A1, PABPC4L, SH3BP5, COL6A1, PMAIP1, PCSK5, VAMP2, ERO1A, STOM, HEY1, TNFRSF10C, GPRC5B, CLDN15, RUNX1T1, ZBTB44, TMEM120A, PSEN2, ABCD1, RPS7, DUSP4, EMILIN2, PLEKHO2, IKZF5, ARPC1B, VILL, PDGFB, BLVRB, BAIAP2L1, DOCK11, RASL11A, KIAA0232, MSX1, MINDY3, GSAP, CXXC5, TCIM, RALGAPA2, SEMA3C, SOCS6, ZSWIM6, DEK, BNC1, UNC5B, PLAGL1, WNT9A, PPIP5K2, MMRN1, EFNB1, ALDH1A1, AGPS, ERCC1, TFDP2, EZR, MBP, DMXL2, PRKG1, SP1, CD200, TNFRSF10B, TRIM16, TLK1, LRIG1, TRAF4, EPB41L2, EPHX1, GJA1, MYO18A, ABCC1, BDP1, CA13, LHFPL2, PCDH19, ZDHHC20, VAMP1, MAP2K2, TNRC18, RAB11A, SAV1, COPZ2, SLC37A1, TLCD5, NCEH1, MERTK, ERC1, SIX4, NTN4, WWC2, ACKR3, GPR176, PPFIBP2, DENND4A, LPGAT1, PDZD2, ARHGAP31, SLIT3, PIEZO2, RNF169, TNS3, ENC1, ARAP1, KLF13, TRO, ADAM9, POMGNT1, DYRK2, PLXNB1, SESN2, S100A11, CERT1, TEAD2, NOTCH1, TLE2, YPEL2, LRRC4, SUSD6, BBC3, MANSC1, VMP1, CAVIN1, SMURF1, ANKRD50, UCP2, TMSB4Y, CAPG, DISP1, KCTD1, S100A16, SEMA3D, ITGB8, RNF39, EHD2, RUNX1, SYNC, FGFR1, JUNB, U2AF1, SGMS2, PPP1R3B, SHISA5, PLXNA2, N4BP2, LRRC1, DDHD2, SHROOM2, ECI2, PIK3CB, STARD4, TGFBR2, LOXL3, SH3RF2, TP53BP2, NINJ1, CAV2, KRT8, SATB1, FMR1, STXBP6, PRR5, AIG1, PAPPA, BLOC1S2, RIMS3, KLF16, HES1, TANC2, IGSF8, CUBN, GBE1, NT5E, ACADVL, KIF21B, KIF2A, BEX4, WNT5A, EHD1, DPYSL3, MCRS1, CDC42BPA, ADIPOR2, GASK1B, FBXL19, TMEM63B, SMDT1, TMEM64, RPL27, EPB41L4B, RO60, NIBAN2, MPP2, APBB2, POR, MISP3, DHCR24, SERPINB9, DIPK2A, SMAD3, SEC16B, AZIN1, ESF1, VEGFC, TSC22D2, CDC42EP4, CADM1, TIAM2, PLD1, TMEM37
